Paper: PMC12634822
Gene lists read by software from the paper's tables and supplementary files (Rummagene). Names were converted to human gene symbols, whatever the organism studied; row order is not kept.

Column: LSA-2025-03434.nxml-Table_1-Sample
Genes (8): ACKR2, C2, C3, C4A, C5, C6, DIO2, MAB21L3
